Paper: PMC10189578
Source: Rummagene, which extracts columns of genes from supplementary tables. Genes are given as human symbols even where the study used another organism, and not in the table's order.

Column: CEJI-48-50567.pdf-2-Gene
Genes (6): ADAMTS12, GAPDH, HP, LRFN4, MCEMP1, MUC15
